Source: Rummagene, which extracts columns of genes from supplementary tables. Genes are given as human symbols even where the study used another organism, and not in the table's order.

Genes (8): MIEF1, LYRM1, LYRM2, FMC1, LYRM4, ETFRF1, LYRM9, LYRM7
Column: PPL-177-e70393.nxml-TABLE_1-H_sapiens

Genes (7): FMC1, LYRM4, NDUFA6, LYRM9, NDUFB9, SDHAF1, LYRM2
Column: PPL-177-e70393-s001.pdf-0-Unnamed_0

Genes (6): LYRM9, NDUFA6, NDUFB9, LYRM4, FMC1, LYRM2
Column: PPL-177-e70393-s003.xlsx-Table_S1-Table_S1_List_of_primers_used_for_cloning

Genes (11): MIEF1, LYRM1, FMC1, LYRM2, SDHAF1, SDHAF3, ETFRF1, LYRM9, NDUFA6, NDUFB9, LYRM4
Column: PPL-177-e70393-s002.xlsx-Table_S2-Table_S2_List_of_sequences_used_in_evolutionary_and_phylogenetic_analysis

Paper: PMC12257267
